Paper: PMC10806268 (part 166 of 167)
Source: Rummagene, which extracts columns of genes from supplementary tables. Genes are given as human symbols even where the study used another organism, and not in the table's order.

Column: mmc5.xlsx-h_all_v2022_1_Hs_symbols-Unnamed_1747
Genes (22): ACVR1B, ACVR2A, CASP8, CASP9, CD4, CLOCK, CTDP1, H4C6, ITPRIP, LBH, MAP4K4, MYADM, NAPRT, NR1D1, OPN4, PER2, PTGES, RB1CC1, RUNX1, RUNX3, SKAP1, TOX2

Column: mmc5.xlsx-h_all_v2022_1_Hs_symbols-Unnamed_1748
Genes (23): ARHGAP11A, BABAM2, CD4, CDK13, CLOCK, COX7A2L, EXO1, FCMR, GCM1, H4C12, HAND2, KCNK6, KLF4, NCOA1, PRAM1, RGN, RUNX3, SACK1D, SCIN, SYNJ1, TMEM117, TP53I11, TRIM14

Column: mmc5.xlsx-h_all_v2022_1_Hs_symbols-Unnamed_1749
Genes (22): ADAMTS12, ARHGEF11, CBX4, CD5L, DNAH17, DYNLL1, ECEL1, H4C11, IL27RA, LATS1, MTDH, NCOA1, NLRC5, NR1D1, PIGM, PREPL, SYNJ2, TMSB10, TSLP, WDR24, ZEB2, ZNF830

Column: mmc5.xlsx-h_all_v2022_1_Hs_symbols-Unnamed_1750
Genes (23): ARHGEF17, C11orf68, CBFB, CD34, CD40, CD44, CD6, CNOT9, KIF20B, LRRC8C, MTA2, NCR2, RTCA, SCAF11, SCRT2, SLFN11, STX7, TESPA1, TNKS, TRIM5, TRIP11, VANGL1, VNN2

Column: mmc5.xlsx-h_all_v2022_1_Hs_symbols-Unnamed_1751
Genes (22): BARX2, C2CD2L, CARTPT, CCNB2, H4C3, HSFY1, IL32, KIF20B, NCR1, NOLC1, PGAP3, RHBDD1, RNF14, ROCK2, RUNX3, SHARPIN, SLA2, TDRD12, TNKS, TRIM14, VNN1, YARS1

Column: mmc5.xlsx-h_all_v2022_1_Hs_symbols-Unnamed_1752
Genes (23): ABCB11, CCNE2, CD3G, CD40LG, CD47, EAF1, EED, IRS2, KIAA0319, MADD, MAGI2, NEK9, ONECUT2, PNMA1, RAB1B, RAMAC, RNF7, SLF1, SPHK1, TNFSF8, TRIP4, ZDHHC18, ZNF585B

Column: mmc5.xlsx-h_all_v2022_1_Hs_symbols-Unnamed_1753
Genes (22): ABCG1, B4GALT6, CABLES1, CAV1, CCPG1, CD33, CD47, DCUN1D5, DDX3Y, EIF3C, H4C8, HGS, MKKS, PJA2, RNF135, RPS6KA5, SCARB1, SGPL1, TRAF4, TRIM24, YTHDC1, ZIC5

Column: mmc5.xlsx-h_all_v2022_1_Hs_symbols-Unnamed_1754
Genes (22): ADAMTS1, AIMP1, ALKBH7, B4GALT5, BANF1, CARD11, CHMP7, EIF3D, FNIP1, GDF5, H4C2, KLK4, LMO4, MTMR2, NOG, NUAK1, PDE5A, PKDCC, PRKRA, SIGLEC6, SNCAIP, TELO2

Column: mmc5.xlsx-h_all_v2022_1_Hs_symbols-Unnamed_1755
Genes (21): ACTL6A, ACTN3, ARHGEF2, BAG4, CLCA2, CNOT8, DNAH11, GCM2, H4C5, HYAL2, IL27RA, MFHAS1, NCOA3, NEURL1, PHF14, PIR, RPAIN, SANBR, SAP30, TELO2, USP15

Column: mmc5.xlsx-h_all_v2022_1_Hs_symbols-Unnamed_1756
Genes (22): ACTN1, AXIN1, CACNA1H, CD34, CXCL14, DYRK1B, FEZ1, FGF19, H4C13, HELZ2, HESX1, IL38, ISG15, MAPKAPK2, NDST3, RPS6KA5, RUVBL1, SRGAP3, STK24, TNK1, VGLL4, ZW10

Column: mmc5.xlsx-h_all_v2022_1_Hs_symbols-Unnamed_1757
Genes (23): ABCC3, ALKBH1, AXIN2, BCAR1, BUB3, CD36, CD3E, DENND4B, EDF1, FANK1, FNIP1, H4C14, MBD4, NR1H4, PPM1F, RAPGEF2, REPS2, RNASE7, RPL23, TIFA, TP63, ZDHHC16, ZFHX2

Column: mmc5.xlsx-h_all_v2022_1_Hs_symbols-Unnamed_1758
Genes (23): ARHGAP44, BPIFB1, CCNQ, CD247, CD70, CDC42, DGKI, EOMES, GCC2, GINS4, GRWD1, ITGB1BP1, KAT2B, KL, KYNU, LOXL3, PPM1F, RIPK1, RNGTT, SPAG6, STX8, UNC5C, ZNF518B

Column: mmc5.xlsx-h_all_v2022_1_Hs_symbols-Unnamed_1759
Genes (23): AKR1C3, AURKB, CD14, CD63, CDC42BPB, CHCHD6, CRACR2A, FGFBP1, FZD1, GAL3ST3, IQSEC1, LBX2, MED14, MYH13, NDUFAF2, NLRP12, NR1I2, PPT2, RBM4B, RIPK2, SCARB1, SOCS5, ST18

Column: mmc5.xlsx-h_all_v2022_1_Hs_symbols-Unnamed_1760
Genes (22): ARHGAP11B, CD37, CD40, CD74, EDEM1, EIF2A, FADD, FZD6, HNRNPLL, LDB1, MAGI1, MFN2, MYADM, N4BP1, NCOA1, NOLC1, NUDT16L1, RIPK1, SCRT2, SOCS6, TM9SF2, TRIM51

Column: mmc5.xlsx-h_all_v2022_1_Hs_symbols-Unnamed_1761
Genes (22): ABCC10, ACTN2, ARB2A, BHLHE40, CD81, CD83, DDX18, DLG5, DYNLL1, FZD7, GAL3ST1, GPR65, KIF14, KIF20B, KLF4, MAP3K13, PTTG1, RAB11A, RAD54L, RIMS2, SLC22A13, UBE3C

Column: mmc5.xlsx-h_all_v2022_1_Hs_symbols-Unnamed_1762
Genes (22): AKAP12, ARHGAP25, EDEM1, ENTPD1, FZD9, HDAC4, HS6ST1, IRS2, KLF4, KMT5C, MCM3AP, NAF1, NCK2, NEK9, PIAS1, PLOD3, RIPK2, RUBCN, SLC25A11, STRADA, TRIM24, TRIP11

Column: mmc5.xlsx-h_all_v2022_1_Hs_symbols-Unnamed_1763
Genes (22): ACTL6A, ARHGAP24, BUD31, CBL, CCPG1, CD163, CD74, CHMP4C, ECRG4, ESPL1, GALR2, HMGN3, IER2, IGDCC3, MYLK3, NFKBID, NMT2, RBM48, RIOK3, SLC25A21, TOX, USP15

Column: mmc5.xlsx-h_all_v2022_1_Hs_symbols-Unnamed_1764
Genes (22): ARHGEF2, ATG13, ATP5IF1, BECN1, CCNK, CD44, DYRK3, EPPK1, FASTKD4, FGF19, FPGT, GABBR2, MIDN, NOS1AP, NSRP1, PRP4K, RUNX2, SEMA7A, ST18, TIFA, TRIP4, VAMP3

Column: mmc5.xlsx-h_all_v2022_1_Hs_symbols-Unnamed_1765
Genes (22): ACVR2A, CCNB1, CD28, CD40, CD47, CDC34, CH25H, CHMP4C, CNOT8, DOT1L, DYRK4, HAVCR2, HDAC3, HERPUD1, ITGB1BP1, KL, MTSS1, PEA15, RAB11FIP3, RUVBL1, SOX7, WDR75

Column: mmc5.xlsx-h_all_v2022_1_Hs_symbols-Unnamed_1766
Genes (22): ADIPOQ, BRSK1, CASP3, CD4, CD40LG, CELSR1, DRC1, ECE2, HYAL2, KAT2B, KLF7, LHX2, NR1H4, ORAI1, PIGS, PIWIL1, RB1CC1, SLC7A7, SUCLG2, TCAF1, TIMELESS, UTP15

Column: mmc5.xlsx-h_all_v2022_1_Hs_symbols-Unnamed_1767
Genes (22): ACTN1, BCL7C, CCM2, CD44, CD81, CDC42, CDK1, DCLK1, FOXH1, NR1I2, ORMDL1, PAPSS2, PLAA, PPM1F, RPF2, RUNX1, SART3, SHKBP1, SPPL2A, SUCLA2, SYVN1, TADA2B

Column: mmc5.xlsx-h_all_v2022_1_Hs_symbols-Unnamed_1768
Genes (22): BCL7B, BMP15, CD47, CD63, CDKL1, CLEC6A, DYRK2, GAB2, H2AC25, HYAL3, LDB1, MYOCD, ORMDL3, PAPSS1, PHOX2B, RAB2B, RUNX1T1, THOC1, TRADD, USP34, ZCCHC7, ZFYVE16

Column: mmc5.xlsx-h_all_v2022_1_Hs_symbols-Unnamed_1769
Genes (21): ACTR8, APLN, AURKB, CD151, CD28, CD48, CHST2, GMPS, KLF4, MAGI2, MBD2, MED14, MEX3B, PIK3R3, PPP1R3E, RFXANK, RNF144A, SDC3, SETDB2, SLX4, TNFRSF25

Column: mmc5.xlsx-h_all_v2022_1_Hs_symbols-Unnamed_1770
Genes (21): ACVRL1, ATG13, CCND2, CD53, CD6, CHST2, CUL4B, IKBKG, KSR1, MIXL1, MS4A1, NUAK1, PER2, PIP4P1, QKI, RAPGEF2, SPCS2, TP63, TRIP13, URI1, ZCCHC9

Column: mmc5.xlsx-h_all_v2022_1_Hs_symbols-Unnamed_1771
Genes (21): CASP6, CBFA2T3, CD28, CD74, CDC123, CDC6, CLCA2, FYTTD1, IFITM1, IST1, ITM2B, KCNG4, MS4A3, NCR2, RGN, RIPK1, SPIRE2, STRADA, TM9SF4, TOP3B, WHR1

Column: mmc5.xlsx-h_all_v2022_1_Hs_symbols-Unnamed_1772
Genes (21): CD58, CD80, CDC20, CRADD, CUL4A, EIF2AK3, H2BC12, H3C7, HAUS8, KCNB2, MTMR7, NCR1, NOG, PIP5K1A, POLDIP3, RUNX3, SCRN1, SEMA3E, SPHK1, SQSTM1, TBC1D5

Column: mmc5.xlsx-h_all_v2022_1_Hs_symbols-Unnamed_1773
Genes (21): ARB2A, CD59, CRLF1, DDX18, DGKZ, DOCK4, GGTLC2, H2AC11, HRK, ITM2A, MCM8, NCOA1, NOA1, ODAD1, PAXBP1, RIMS3, RNF10, SPOCK2, SYCE1, TNFSF8, ZPR1

Column: mmc5.xlsx-h_all_v2022_1_Hs_symbols-Unnamed_1774
Genes (21): AIM2, CBFB, CD63, CST7, CUL3, EIF2B2, EIF2B5, H2BC11, HAND2, HDAC9, MED21, MFN2, NTPCR, PLA2G10, RNF40, RPS6KA5, SNX17, TAOK2, TNFSF14, UAP1L1, ZNHIT3

Column: mmc5.xlsx-h_all_v2022_1_Hs_symbols-Unnamed_1775
Genes (21): ACBD5, ADGRV1, BUD31, CD69, CD86, DELE1, EIF1AD, H1-10, HSFY1, KIF14, LY86, MAP1LC3A, MOB1B, NUP58, PCYT1B, PRP4K, RPL23, TCAF1, TNFSF12, TRIM5, VAMP3

Column: mmc5.xlsx-h_all_v2022_1_Hs_symbols-Unnamed_1776
Genes (21): CCNA2, CDC25B, CHST3, DNAJC6, HAND1, HYAL2, IDI2, IL27RA, KEAP1, MAPKAPK2, MRFAP1L2, RAB29, RAPGEF2, RSPH1, SLK, SNAP29, TAGLN2, TNFSF10, TTF2, UTP23, ZCCHC3

Column: mmc5.xlsx-h_all_v2022_1_Hs_symbols-Unnamed_1777
Genes (21): ACTN1, APOL1, BCL10, CASR, CD70, CD81, CDK1, CUL7, DLEC1, EIF4E2, GAL3ST3, HACD1, LHX4, MYOCD, PHF6, RPL23, STK17B, THEMIS2, TNFSF9, TP53INP1, ZNRF3

Column: mmc5.xlsx-h_all_v2022_1_Hs_symbols-Unnamed_1778
Genes (20): AP3B1, ARID5B, ATG5, CBS, CCNC, EDF1, FGF19, GAB2, GGTLC1, LLPH, MED23, NAV3, NHERF1, NHERF2, PCDHGA8, RIPOR2, RNF8, SPATA2, STK17A, SUPT3H

Column: mmc5.xlsx-h_all_v2022_1_Hs_symbols-Unnamed_1779
Genes (21): ADAM15, BAZ1B, BLTP1, C2CD5, CD151, CD36, CD72, CDC42, CDK1, FCN3, FOXH1, ITGB1BP1, KGD4, KIF3B, NAV2, PYM1, ROCK2, SLIT2, SMARCA5, TNFSF8, URI1

Column: mmc5.xlsx-h_all_v2022_1_Hs_symbols-Unnamed_1780
Genes (21): ABCC10, ACTN2, ACTR8, C2CD2L, CHST10, FGFBP1, GALP, LONP1, LRAT, LRIG2, MED17, NUDT16L1, PHOX2B, POLR1B, RIPK2, S1PR2, SEMA3E, SPATA22, SPOCK2, STX8, TGIF2LX

Column: mmc5.xlsx-h_all_v2022_1_Hs_symbols-Unnamed_1781
Genes (20): ACVR2B, CAPZA3, CAV1, CD28, CD79B, CDK1, CHLSN, CREB3L3, CREG1, GLYATL1, MAGI2, MBD2, MED26, PIGL, PSMD6, PTGES, RPS6KA4, SAMD1, SLITRK6, TNFRSF6B

Column: mmc5.xlsx-h_all_v2022_1_Hs_symbols-Unnamed_1782
Genes (20): AREL1, ARHGAP18, BFSP2, CAT, CD19, CLSTN3, CXCL14, FADD, FUBP3, KNSTRN, LDHAL6B, MED27, MRPL45, PIGB, PRKRA, RECQL5, RHOT2, TOMM70, TRIM24, ZEB2

Column: mmc5.xlsx-h_all_v2022_1_Hs_symbols-Unnamed_1783
Genes (20): AP3D1, CD81, CDC20, CMSS1, DHRS3, ELMO1, FXR2, KALRN, MED7, MGARP, NHERF1, NR1D1, PRC1, SAP30, SOCS6, TBC1D4, TMEM79, TNFRSF18, TNFSF11, TP53INP1

Column: mmc5.xlsx-h_all_v2022_1_Hs_symbols-Unnamed_1784
Genes (20): BTRC, CLOCK, COPS2, DPH6, EIF2AK3, G6PC3, GAL3ST1, HDGFL2, HESX1, KIAA0319, OTOF, PCDHA9, ROCK2, SKAP1, SNAP91, SUPT7L, TGIF2LY, THOC3, TNFRSF10D, UQCC2

Column: mmc5.xlsx-h_all_v2022_1_Hs_symbols-Unnamed_1785
Genes (20): ADGRE5, ASH2L, CD40, CDKL2, CRACR2A, FHL5, HDAC3, KIF14, KIF23, LIPG, LRIG2, MAPKAPK2, RNASET2, SARNP, SPTLC2, SV2A, TAOK2, TMEM107, TNFRSF10C, WASL

Column: mmc5.xlsx-h_all_v2022_1_Hs_symbols-Unnamed_1786
Genes (20): ACVR1, ADAMTS1, APOBEC3B, ARHGAP44, CASQ1, CD151, HAND2, JOSD1, KAT2B, KMT5C, MAGI2, MARS2, NIFK, OASL, SLIT2, SPOCD1, TBPL1, TGFBRAP1, TNFRSF10B, WNT3A

Column: mmc5.xlsx-h_all_v2022_1_Hs_symbols-Unnamed_1787
Genes (20): ATP2C2, BRSK1, CD40LG, DUSP11, EEF1E1, IL33, LONP1, LPXN, MAFB, MAP3K14, MTSS1, NR1I2, NT5C1B, PARP10, ROCK2, RPS6KA4, SOCS1, SRGAP3, TNFRSF10A, VPS4B

Column: mmc5.xlsx-h_all_v2022_1_Hs_symbols-Unnamed_1788
Genes (20): ACTN2, BRSK2, CBL, CD44, COQ10A, DHX16, IQSEC1, LDB1, MACROH2A1, MED20, MED21, MEGF10, MFSD2A, OXSR1, PLPPR4, TBCK, TBX19, TECR, TRIM15, USP15

Column: mmc5.xlsx-h_all_v2022_1_Hs_symbols-Unnamed_1789
Genes (20): AIFM2, BAZ1B, CD47, CDC27, CLOCK, DDX23, FGF19, HS3ST3B1, KIF14, LHX4, MPDU1, MYOCD, NAPRT, NKX6-2, ONECUT2, PER2, TBX18, TRIM24, VAMP8, ZC3H8

Column: mmc5.xlsx-h_all_v2022_1_Hs_symbols-Unnamed_1790
Genes (20): ACP4, ACVR1, ADIPOQ, ADO, BABAM2, BUD31, CBLB, CNFN, CREB3L1, MED23, NR1H4, NRP1, OXSR1, SLC23A2, SRRM4, TBX4, TMEM59, TRAF4, UBA3, USP3

Column: mmc5.xlsx-h_all_v2022_1_Hs_symbols-Unnamed_1791
Genes (20): ATP5MF, BAZ1B, BCL10, CD48, FBH1, HOPX, KIF20B, MAGED1, MARCO, MED17, MRPL43, MTA1, NHERF1, NUP153, PLAA, SLC23A1, SYNGAP1, TNFSF15, UBE2M, WDR1

Column: mmc5.xlsx-h_all_v2022_1_Hs_symbols-Unnamed_1792
Genes (20): ADIPOQ, BTAF1, CDC34, CDC42, FGF19, FOXH1, ISG15, KBTBD8, MAD2L1BP, MAK16, MED26, MRPL33, PAGE4, PPT2, S1PR4, SMC3, SOCS2, THAP3, TMTC4, TNFSF15

Column: mmc5.xlsx-h_all_v2022_1_Hs_symbols-Unnamed_1793
Genes (20): ATP5MJ, ATRN, BOD1, CDC42, CDH1, CFLAR, CLEC2B, CLEC6A, GRHPR, IKBKE, KDM2B, LITAF, MED27, MED30, PAPSS2, PHOX2B, RBX1, RNFT2, TNK1, WTAP

Column: mmc5.xlsx-h_all_v2022_1_Hs_symbols-Unnamed_1794
Genes (19): ACVRL1, CCNT1, CD38, CD58, FGFBP1, FOXN1, GTPBP1, HDAC3, KCNE2, LIPG, MAP4K3, MED7, NCOR1, PAPSS1, RCCD1, RCE1, SNX4, SORBS2, WNT3A

Column: mmc5.xlsx-h_all_v2022_1_Hs_symbols-Unnamed_1795
Genes (19): AIM2, AIP, ALKBH1, CAMK2N2, CASR, CDH1, ENTPD5, FAAP24, GBF1, GTPBP1, KCNE2, MAP3K6, PPP1R15B, PRRC2B, SLC12A6, SLC22A13, SOCS5, TESMIN, TRIM15

Column: mmc5.xlsx-h_all_v2022_1_Hs_symbols-Unnamed_1796
Genes (18): ARHGEF10, ATP5IF1, CASP8AP2, CCNT2, CD68, DIRAS3, HOMER1, ISX, KCNE2, LHX4, NR1D1, NTNG2, PPM1D, RAE1, SYAP1, TNFSF14, TSC22D1, VPS9D1

Column: mmc5.xlsx-h_all_v2022_1_Hs_symbols-Unnamed_1797
Genes (16): ATG5, BUD13, CCT6A, CD80, CDK5R1, CLOCK, DYRK1B, MASTL, MLIP, MORF4L2, MTRF1, N4BP1, SFXN1, TEAD2, TNFSF13, ZNF628

Column: mmc5.xlsx-h_all_v2022_1_Hs_symbols-Unnamed_1798
Genes (16): ALDH1A2, CD40, CD86, GUCA1C, LCE3D, LIMD1, MDC1, MED20, PHF5A, PKMYT1, PPP1R3E, PUM1, PWWP3A, TJP2, TNFSF12, ZNF830

Column: mmc5.xlsx-h_all_v2022_1_Hs_symbols-Unnamed_1799
Genes (16): ASH2L, CD36, CD74, CREB5, DGAT2, DNAJA3, FADS2, HS2ST1, IER3, MAEL, PDE4DIP, PPP1R14A, SLFN11, TNFSF10, ZC3H10, ZNF30

Column: mmc5.xlsx-h_all_v2022_1_Hs_symbols-Unnamed_1800
Genes (16): ADCK2, AJUBA, ARHGEF7, CENPL, CEP135, CYP7B1, EIF5B, HDAC9, HES7, LDB2, MAP4K4, PRDX6, RPUSD4, SCARB1, TNFSF9, ZNF551

Column: mmc5.xlsx-h_all_v2022_1_Hs_symbols-Unnamed_1801
Genes (16): ABCG2, ADAM15, BZW1, CCT6A, CD81, CHMP7, DHX57, EIF2AK3, IER2, KDM2B, MARF1, TGIF2LX, UBL7, UTP4, VNN1, VPS4B

Column: mmc5.xlsx-h_all_v2022_1_Hs_symbols-Unnamed_1802
Genes (16): BAG4, CD164, IL33, KIFC2, LOXL3, PICK1, PRPF38A, PUM1, QKI, RNF14, SPHK1, TBKBP1, TTI1, USP45, ZNF616, ZW10

Column: mmc5.xlsx-h_all_v2022_1_Hs_symbols-Unnamed_1803
Genes (16): ACVR1B, BUB3, CAT, CROCC, GSTO1, HDAC4, LSM10, MACROH2A1, MORF4L2, PARG, SECISBP2L, SH3BP5, SQSTM1, TBX19, TNFRSF14, ZNF468

Column: mmc5.xlsx-h_all_v2022_1_Hs_symbols-Unnamed_1804
Genes (16): ADGRE5, CD36, CD40, DDX21, IKBKG, LATS1, MICAL2, MLEC, PUM1, RBM17, RIPK2, ROCK2, SGPL1, SORBS2, TBX18, ZNF160

Column: mmc5.xlsx-h_all_v2022_1_Hs_symbols-Unnamed_1805
Genes (16): CREB3L1, EIF4A3, ELP1, ESPL1, FADD, MAPK8IP1, MATR3, MED30, MTRF1, MYO18B, SCARB1, SMC3, YBX3, ZBED1, ZNF516, ZPR1

Column: mmc5.xlsx-h_all_v2022_1_Hs_symbols-Unnamed_1806
Genes (16): ABCG1, ACY1, ATG13, AURKB, BTAF1, CD36, COPS3, LPIN2, MTA1, NAE1, P2RX6, SEMA7A, SNAP23, SPATA2, UTP14C, YBX3

Column: mmc5.xlsx-h_all_v2022_1_Hs_symbols-Unnamed_1807
Genes (16): CDA, CNOT12, DDX60L, ISG15, MAGED1, MTA2, PDLIM1, PPIL4, PUM1, RAB11FIP3, RIOK3, RSPO3, SPTLC2, TAX1BP1, TRIM14, ZNF835

Column: mmc5.xlsx-h_all_v2022_1_Hs_symbols-Unnamed_1808
Genes (16): ACBD5, AIP, CBX4, CNOT9, DIXDC1, FXR2, IKBKE, KNTC1, KRIT1, MSC, ORAI1, PTDSS1, ST18, TBPL1, TNFRSF11A, TRIL

Column: mmc5.xlsx-h_all_v2022_1_Hs_symbols-Unnamed_1809
Genes (15): CCP110, CD38, CD74, CHMP4C, EIF2B5, GDF15, IL18RAP, MAPKAPK5, MFSD2A, MICAL2, MLIP, MRPL19, PJA2, PKDCC, ZCCHC3

Column: mmc5.xlsx-h_all_v2022_1_Hs_symbols-Unnamed_1810
Genes (15): ACTN3, API5, ATOH8, BAG4, CD81, CDC14B, CTIF, DYRK1B, FNIP1, GCM2, IL36R, JADE3, TECR, TOMM70, ZNF799

Column: mmc5.xlsx-h_all_v2022_1_Hs_symbols-Unnamed_1811
Genes (16): AJUBA, AREL1, BCL10, CHURC1, ENTPD1, FANK1, GMFG, IL18R1, KMT2B, PCLAF, PDE4DIP, RB1CC1, SLFN11, THOC5, ZCRB1, ZNF625

Column: mmc5.xlsx-h_all_v2022_1_Hs_symbols-Unnamed_1812
Genes (16): BANF1, BCL7C, CAV1, CCND2, CNTNAP1, G3BP2, HDAC4, HELZ2, LCMT2, MACROH2A1, NLRP12, PTGES, RASL10B, RASSF2, TGS1, ZNF700

Column: mmc5.xlsx-h_all_v2022_1_Hs_symbols-Unnamed_1813
Genes (16): BCL7B, BCLAF1, CD84, DGKI, DLEC1, DLGAP5, ENTPD2, FAM20B, GDF3, ITGA8, NUP93, PRKRA, UMODL1, UNK, ZNF439, ZNF845

Column: mmc5.xlsx-h_all_v2022_1_Hs_symbols-Unnamed_1814
Genes (16): APLN, ARHGEF2, CDC42BPB, CEP57, CKAP5, GCM1, LHX4, PAN2, PIAS2, SCARF1, SERTAD2, TDRD12, TP53I3, USP15, ZBTB22, ZC3H12C

Column: mmc5.xlsx-h_all_v2022_1_Hs_symbols-Unnamed_1815
Genes (16): CAV3, CD40, COL27A1, ENTPD6, FATE1, GFM1, HELB, IST1, MAML1, NLRP12, NR1H4, PUM3, RUBCN, TTC5, VNN1, ZNF486

Column: mmc5.xlsx-h_all_v2022_1_Hs_symbols-Unnamed_1816
Genes (16): ACTL6A, ARHGEF11, ATP5MF, CD40LG, CD74, DDX21, DENR, EIF2B4, H2AC25, MAP3K13, NR1D2, RBM8A, RHOT2, RNF40, TGIF2LY, YBX3

Column: mmc5.xlsx-h_all_v2022_1_Hs_symbols-Unnamed_1817
Genes (16): ATP5MJ, CD44, CDC42, CUL7, EIF2B3, GFPT2, MYLK2, NEK9, SART3, TBL1Y, THOC5, TNFSF11, TNFSF18, TRIM14, ZBED1, ZNF276

Column: mmc5.xlsx-h_all_v2022_1_Hs_symbols-Unnamed_1818
Genes (15): BARX2, CARTPT, EIF2B2, ENTPD3, GINS1, HS3ST4, KLF4, KNTC1, LDB2, MYLK3, NOL3, RB1CC1, RUVBL1, YARS1, ZNF300

Column: mmc5.xlsx-h_all_v2022_1_Hs_symbols-Unnamed_1819
Genes (15): ACVR1, ACVR2A, CDK1, DDX21, EIF2B5, HS3ST3B1, MINPP1, NCOR1, NKD1, RRP1, STC2, TM9SF4, TRIP13, ZEB2, ZNF479

Column: mmc5.xlsx-h_all_v2022_1_Hs_symbols-Unnamed_1820
Genes (15): ACVR2A, CCNG1, CD4, CDY1, ENDOU, H6PD, HMGN3, HS3ST3A1, KHSRP, LMO4, MED24, MELK, PIEZO1, TP63, TRAF4

Column: mmc5.xlsx-h_all_v2022_1_Hs_symbols-Unnamed_1821
Genes (15): AKR1C3, AP3B1, AURKB, CDC5L, DCLK1, DLGAP5, GINS1, GTPBP1, HS3ST2, LACRT, PRKRA, SYCE1, TCL1B, TRIM4, ZNF697

Column: mmc5.xlsx-h_all_v2022_1_Hs_symbols-Unnamed_1822
Genes (15): AURKB, BCL10, CBL, CDK11B, CKAP5, ENTPD5, GTPBP10, HS3ST1, LBX2, LHX2, LMTK1, MTDH, SOCS3, TBX19, ZBED4

Column: mmc5.xlsx-h_all_v2022_1_Hs_symbols-Unnamed_1823
Genes (14): BECN1, BRSK2, IST1, KIAA0753, MTA2, MTG1, MYOCD, NOP14, NR1D1, RAB29, SCIN, SUPT7L, TBX18, ZNF592

Column: mmc5.xlsx-h_all_v2022_1_Hs_symbols-Unnamed_1824
Genes (12): APOBEC3B, ARNT2, DNAJC6, IKBKE, KYNU, LGR5, NOLC1, PNPT1, TLK1, UNC5A, USO1, ZNF251

Column: mmc5.xlsx-h_all_v2022_1_Hs_symbols-Unnamed_1825
Genes (14): CDC5L, CDK1, CDK13, CREB3L1, ENTPD4, FNIP1, GCNA, H2BC11, HIP1R, MAGI1, MBTPS1, RNF10, TCAP, ZNF585B

Column: mmc5.xlsx-h_all_v2022_1_Hs_symbols-Unnamed_1826
Genes (14): ACTR8, CAV1, JRK, MYH13, NAF1, NMI, PAN2, PPM1F, RAB11B, SEMA5A, SEPTIN7, SIGLEC10, TESPA1, VPS9D1

Column: mmc5.xlsx-h_all_v2022_1_Hs_symbols-Unnamed_1827
Genes (14): CCPG1, FARP2, FOXP2, KLHL6, MAFB, MTA1, NCOR1, RIPK1, RTCA, SOCS5, STRADA, TELO2, TMEFF1, UBE2M

Column: mmc5.xlsx-h_all_v2022_1_Hs_symbols-Unnamed_1828
Genes (14): BMF, CAV2, CRADD, MED24, NCOR2, PPIP5K1, PXYLP1, RECQL5, RNASET2, RPS6KA5, THRAP3, TRIM15, WASHC5, ZNF682

Column: mmc5.xlsx-h_all_v2022_1_Hs_symbols-Unnamed_1829
Genes (14): CAV3, CBS, CDC6, FCHSD2, GDA, MED12, MFHAS1, NOG, OASL, PDLIM1, RAPGEF2, RECQL4, SLAMF9, ZNF622

Column: mmc5.xlsx-h_all_v2022_1_Hs_symbols-Unnamed_1830
Genes (14): ABCG1, CNOT9, DDX23, DDX3Y, DDX46, DHX34, GCM2, KLHL21, MAPKAPK2, MED13, PGLYRP1, RIPK2, RUNX2, SHF

Column: mmc5.xlsx-h_all_v2022_1_Hs_symbols-Unnamed_1831
Genes (14): CBFA2T2, CDC20, EIF3A, GUCA1C, HAND1, NR1I3, OSBPL2, RPS6KA5, STK17B, STPG1, TNFRSF11A, TNFSF11, TNFSF18, ULK2

Column: mmc5.xlsx-h_all_v2022_1_Hs_symbols-Unnamed_1832
Genes (14): EIF3B, FANK1, FOXQ1, IL33, KLF7, LPIN2, MAP3K14, NCAPD2, NR1H4, RUBCN, SNAP91, STK17A, TNFRSF10B, ZNF502

Column: mmc5.xlsx-h_all_v2022_1_Hs_symbols-Unnamed_1833
Genes (14): CCNK, CD74, CH25H, DNAJA3, EIF3C, H2AZ2, HELB, ISX, ITGB1BP1, KIF14, NR1D2, RUNX1, SLC25A44, WASHC5

Column: mmc5.xlsx-h_all_v2022_1_Hs_symbols-Unnamed_1834
Genes (14): CDC25A, CDYL, CFLAR, CREB3L1, DCAF1, DYRK1B, EIF3D, MED14, PPIP5K1, RNF8, STC2, SV2A, THOC1, UBE2Q2

Column: mmc5.xlsx-h_all_v2022_1_Hs_symbols-Unnamed_1835
Genes (14): ACVR1B, CD74, DCLRE1A, DMTF1, EIF3G, G3BP2, HDAC3, KLF4, MARS2, NCR1, OTULIN, SLK, TP63, ZNF765

Column: mmc5.xlsx-h_all_v2022_1_Hs_symbols-Unnamed_1836
Genes (14): ACVR2B, ALKBH1, CCRL2, CD81, CDC25B, CDH1, EIF3H, HAND2, HDAC4, RGN, SEC16A, TRIP11, UNC5C, ZNF845

Column: mmc5.xlsx-h_all_v2022_1_Hs_symbols-Unnamed_1837
Genes (13): CDA, CDC25C, EIF3I, FER1L5, HDAC4, HMGN3, KAT2B, KIF14, LATS1, MIDEAS, ONECUT2, RUNX3, TRIP13

Column: mmc5.xlsx-h_all_v2022_1_Hs_symbols-Unnamed_1838
Genes (13): AIFM1, CDC27, DCHS1, EFTUD2, EIF4G3, IER3, PSTPIP1, RASSF2, SNX17, TBX4, TRIP4, WDR1, ZBED1

Column: mmc5.xlsx-h_all_v2022_1_Hs_symbols-Unnamed_1839
Genes (13): ATG13, CLDN1, IP6K1, LHX2, MAGED1, NR1H4, PTCH2, RABEP1, SRSF9, TAOK2, USP3, VNN1, ZNF300

Column: mmc5.xlsx-h_all_v2022_1_Hs_symbols-Unnamed_1840
Genes (13): ACTN1, AKR1C3, CD2, CDC34, EPM2AIP1, IL33, LONP1, LRRFIP1, MACROH2A1, MAML1, NUP153, SPHK1, TADA2B

Column: mmc5.xlsx-h_all_v2022_1_Hs_symbols-Unnamed_1841
Genes (12): CD1A, CDC42, CHD1L, CHRD, DAZAP2, MTDH, MYOCD, OSBPL2, PDCD5, SERPINH1, SQSTM1, TBCK

Column: mmc5.xlsx-h_all_v2022_1_Hs_symbols-Unnamed_1842
Genes (13): ACTR8, EIF2B5, IP6K1, LPGAT1, MTA2, NCOA1, NEURL1, NOL4, NR1D1, RAB33A, SCO2, THOC1, TRIM41

Column: mmc5.xlsx-h_all_v2022_1_Hs_symbols-Unnamed_1843
Genes (12): ACVRL1, CD3E, CLOCK, KRT38, MTMR3, PNPT1, RAB28, RB1CC1, REC8, USP14, XYLB, ZNF461

Column: mmc5.xlsx-h_all_v2022_1_Hs_symbols-Unnamed_1844
Genes (12): CCNA2, CD1B, CD28, CDK1, DMTF1, EDF1, GFPT2, KRT37, RAB9A, SOX13, ZNF585B, ZNF830

Column: mmc5.xlsx-h_all_v2022_1_Hs_symbols-Unnamed_1845
Genes (12): CASP8AP2, CD80, CREB5, CRYZL1, EBAG9, FCGR2C, KIF3B, KRT36, MELK, MSC, RNMT, TIMELESS

Column: mmc5.xlsx-h_all_v2022_1_Hs_symbols-Unnamed_1846
Genes (11): ACTR8, CD1C, CD3G, CDK11B, GCM2, HERC2, HYAL2, NFE2L3, PABPC4, PAXBP1, SLC23A2

Column: mmc5.xlsx-h_all_v2022_1_Hs_symbols-Unnamed_1847
Genes (11): ACVRL1, ARHGEF2, MBD4, MED21, NCOR1, NMI, SERPINH1, SLC23A1, SUCLG1, TLK1, ZNF764

Column: mmc5.xlsx-h_all_v2022_1_Hs_symbols-Unnamed_1848
Genes (11): ALKBH1, CD1D, CD86, DEDD, FGF19, NCOR2, NUAK1, RECQL5, SERPINB7, USP13, ZBTB22

Column: mmc5.xlsx-h_all_v2022_1_Hs_symbols-Unnamed_1849
Genes (11): CD1E, CD5, HAND1, MED14, MORF4L2, NR1H4, RECQL4, SYNJ1, TELO2, TRADD, TRPA1

Column: mmc5.xlsx-h_all_v2022_1_Hs_symbols-Unnamed_1850
Genes (10): AURKB, CD2, CDC6, CTR9, DDX23, EDF1, NOL3, SYNJ2, TP53INP1, ZBTB47

Column: mmc5.xlsx-h_all_v2022_1_Hs_symbols-Unnamed_1851
Genes (10): ABCC12, ATG12, CBR1, CCNG1, FAM20B, FCMR, MED23, RRP36, SKIC3, ZNF235

Column: mmc5.xlsx-h_all_v2022_1_Hs_symbols-Unnamed_1852
Genes (10): ABCG2, BRSK2, CBS, FUBP1, KIF14, MDC1, MTDH, RNF185, TNFSF8, ZNF561

Column: mmc5.xlsx-h_all_v2022_1_Hs_symbols-Unnamed_1853
Genes (10): ADAM15, CD3D, CDC25A, DAPL1, DDX18, ITM2B, KLF4, MED17, RNF8, TTI1

Column: mmc5.xlsx-h_all_v2022_1_Hs_symbols-Unnamed_1854
Genes (10): ADAM9, BAZ1B, CD5L, CDC25B, COPS2, EIF2S2, KDM4A, MAP4K4, MED26, RSAD2

Column: mmc5.xlsx-h_all_v2022_1_Hs_symbols-Unnamed_1855
Genes (10): CAPN13, CPNE3, EIF2AK3, EXO1, MED27, SCEL, ST18, TICRR, TRIP13, XYLB

Column: mmc5.xlsx-h_all_v2022_1_Hs_symbols-Unnamed_1856
Genes (10): ACTN2, CD3E, DLG5, KNTC1, MED7, OXSR1, PRP4K, ROCK2, TRIP11, ZNF622

Column: mmc5.xlsx-h_all_v2022_1_Hs_symbols-Unnamed_1857
Genes (10): CD3G, CDC25C, EIF2AK3, ENDOU, FGF18, MAP3K6, PGS1, PNMA1, SETD1A, TRIP4

Column: mmc5.xlsx-h_all_v2022_1_Hs_symbols-Unnamed_1858
Genes (10): ASH2L, FHL5, IL33R, KIF23, MBD2, NOG, RASSF2, SAP30, SP140L, USP15

Column: mmc5.xlsx-h_all_v2022_1_Hs_symbols-Unnamed_1859
Genes (10): ARHGEF2, BMS1, CRLF1, DNAJA3, FUBP3, HAND2, HESX1, MVP, VPS4B, ZNF670

Column: mmc5.xlsx-h_all_v2022_1_Hs_symbols-Unnamed_1860
Genes (10): AIMP1, CKAP5, DDX21, ENTPD1, FGF19, IQGAP1, LHX2, MED20, TOP3B, USP14

Column: mmc5.xlsx-h_all_v2022_1_Hs_symbols-Unnamed_1861
Genes (10): CD247, CREB3L1, ENTPD2, FANK1, H1-10, IST1, NRP2, ONECUT2, TADA2B, TNFSF15

Column: mmc5.xlsx-h_all_v2022_1_Hs_symbols-Unnamed_1862
Genes (10): CD4, CDC42, MYOCD, NOL3, NRP1, RAB3D, RNF40, TBX4, TIMM50, USP10

Column: mmc5.xlsx-h_all_v2022_1_Hs_symbols-Unnamed_1863
Genes (10): CD5L, CDK1, CFLAR, CHD1L, FOXP2, MAGED1, MTA1, PPP4R1, SOCS3, STK17B

Column: mmc5.xlsx-h_all_v2022_1_Hs_symbols-Unnamed_1864
Genes (9): CCN4, CD6, CTU1, ENTPD3, GINS1, PAGE4, STK17A, TMEM67, ZNF101

Column: mmc5.xlsx-h_all_v2022_1_Hs_symbols-Unnamed_1865
Genes (9): BCL7C, CCNT1, FXR2, GTPBP1, IL32, LPXN, PROM1, SMC3, ZEB2

Column: mmc5.xlsx-h_all_v2022_1_Hs_symbols-Unnamed_1866
Genes (9): ALDH1A2, BCL7B, CD7, CDC42BPB, LITAF, MED21, SETDB1, TMEM259, ZNF622

Column: mmc5.xlsx-h_all_v2022_1_Hs_symbols-Unnamed_1867
Genes (9): AIFM1, CD14, CD38, HAND1, KIF20B, LDB1, PNMA1, RPL14, TOX4

Column: mmc5.xlsx-h_all_v2022_1_Hs_symbols-Unnamed_1868
Genes (9): CD8A, DERL3, ERI1, KLF4, KRIT1, NR1D1, RAB36, ZBED4, ZNF264

Column: mmc5.xlsx-h_all_v2022_1_Hs_symbols-Unnamed_1869
Genes (9): ABCG1, ACTN3, ATP23, CCNT2, CLOCK, FOXQ1, MFHAS1, SEPTIN7, TAOK2

Column: mmc5.xlsx-h_all_v2022_1_Hs_symbols-Unnamed_1870
Genes (9): CACNA1G, CCT6A, CD40, CD8B, CDYL, FAAP24, LMTK1, SLIT2, TELO2

Column: mmc5.xlsx-h_all_v2022_1_Hs_symbols-Unnamed_1871
Genes (9): ANGEL2, CDY2A, CREB5, GNA14, MAPKAPK2, MYOCD, RBM19, RNF185, TIMELESS

Column: mmc5.xlsx-h_all_v2022_1_Hs_symbols-Unnamed_1872
Genes (9): AKAP12, ARNT2, BCL10, DYRK1B, IKBKE, MED23, NHERF1, TIFA, ZNF598

Column: mmc5.xlsx-h_all_v2022_1_Hs_symbols-Unnamed_1873
Genes (9): ADIPOQ, CD8B2, EIF1AY, EXO1, FOXH1, IER2, MED17, NCAPD2, TTLL4

Column: mmc5.xlsx-h_all_v2022_1_Hs_symbols-Unnamed_1874
Genes (9): BPIFB1, CD27, EIF5B, MED26, PHOX2B, RNF14, SART1, ZBTB5, ZNF830

Column: mmc5.xlsx-h_all_v2022_1_Hs_symbols-Unnamed_1875
Genes (9): ATP5IF1, BTRC, CD14, DHX57, MED27, MORF4L2, PPIP5K1, PUM3, SLFN11

Column: mmc5.xlsx-h_all_v2022_1_Hs_symbols-Unnamed_1876
Genes (9): CD19, CD28, MAFB, MAP3K13, MED7, MICAL2, RAPGEF2, UMODL1, USP10

Column: mmc5.xlsx-h_all_v2022_1_Hs_symbols-Unnamed_1877
Genes (9): ALKBH8, CGB7, DHX34, FHL5, PKHD1L1, SLC16A3, USP3, WNT3A, ZNF516

Column: mmc5.xlsx-h_all_v2022_1_Hs_symbols-Unnamed_1878
Genes (9): ARHGEF2, CD83, HAND2, LPIN2, NR1I3, ORMDL3, PLOD3, PRPF4, ULK2

Column: mmc5.xlsx-h_all_v2022_1_Hs_symbols-Unnamed_1879
Genes (9): AQR, MARVELD3, MED20, MS4A1, NR1H4, NTN1, PRPF3, ST18, TRIM15

Column: mmc5.xlsx-h_all_v2022_1_Hs_symbols-Unnamed_1880
Genes (9): CD22, CD74, DCAF1, FAM50A, FOXQ1, NR1D2, ONECUT2, SAPCD2, TTC5

Column: mmc5.xlsx-h_all_v2022_1_Hs_symbols-Unnamed_1881
Genes (9): ACVR1, CD81, DDX60L, SLK, TBX4, THOC1, TP53INP1, VAMP3, XPR1

Column: mmc5.xlsx-h_all_v2022_1_Hs_symbols-Unnamed_1882
Genes (9): CD27, EIF4A3, KMT2B, MAGED1, PHLDB2, REC8, RRP9, TNFRSF8, VAPB

Column: mmc5.xlsx-h_all_v2022_1_Hs_symbols-Unnamed_1883
Genes (8): AIM2, ARHGEF1, DAPL1, HDAC4, KIAA0232, PAGE4, SLC22A13, SOCS3

Column: mmc5.xlsx-h_all_v2022_1_Hs_symbols-Unnamed_1884
Genes (8): BCLAF1, BRSK2, CLEC6A, DHX38, LITAF, MAP4K4, NEMF, RCSD1

Column: mmc5.xlsx-h_all_v2022_1_Hs_symbols-Unnamed_1885
Genes (8): BMS1, CD28, EIF2AK3, EIF4A3, MTRFR, SEMA5A, TMEM129, ZNF254

Column: mmc5.xlsx-h_all_v2022_1_Hs_symbols-Unnamed_1886
Genes (8): ARHGEF6, CIRSR, IFT20, IP6K1, LPXN, PTTG1, RPS19BP1, SERTAD2

Column: mmc5.xlsx-h_all_v2022_1_Hs_symbols-Unnamed_1887
Genes (8): ARTN, CD80, CDK1, GTF2IRD1, HAND2, MAML1, MFHAS1, SLFN11

Column: mmc5.xlsx-h_all_v2022_1_Hs_symbols-Unnamed_1888
Genes (8): CCNT2, CD86, CTIF, IL27RA, MAPKAPK2, MELK, NR1D1, SCAF11

Column: mmc5.xlsx-h_all_v2022_1_Hs_symbols-Unnamed_1889
Genes (8): ARHGEF11, ATG5, CDK11B, CLOCK, MGME1, NCR1, STARD13, YTHDC1

Column: mmc5.xlsx-h_all_v2022_1_Hs_symbols-Unnamed_1890
Genes (8): ALKBH8, BCL7C, CLDN1, MAPK8IP1, SOX13, TLK1, TNFSF8, TRIM14

Column: mmc5.xlsx-h_all_v2022_1_Hs_symbols-Unnamed_1891
Genes (8): AIM2, BCL7B, CREB5, DDX21, DDX46, GINS1, MAGED1, PYGO2

Column: mmc5.xlsx-h_all_v2022_1_Hs_symbols-Unnamed_1892
Genes (8): CD33, HELB, LDB2, LRRFIP1, NFE2L3, PAGE4, RHOBTB1, ZEB2

Column: mmc5.xlsx-h_all_v2022_1_Hs_symbols-Unnamed_1893
Genes (8): CD38, EPM2AIP1, H2AC25, LY86, MTDH, RNF14, SEPTIN7, TBX19

Column: mmc5.xlsx-h_all_v2022_1_Hs_symbols-Unnamed_1894
Genes (8): EEF1E1, GPR37L1, ITM2A, MED24, NCOR1, NOLC1, NUAK1, TBX18

Column: mmc5.xlsx-h_all_v2022_1_Hs_symbols-Unnamed_1895
Genes (8): ACVR1B, BAG5, CDC5L, CDC6, IL27RA, KLF4, MEX3A, NCOR2

Column: mmc5.xlsx-h_all_v2022_1_Hs_symbols-Unnamed_1896
Genes (8): ATP2C2, BAG4, LATS1, NAF1, NREP, THEMIS2, ZBED4, ZNF516

Column: mmc5.xlsx-h_all_v2022_1_Hs_symbols-Unnamed_1897
Genes (8): ATG5, BAG3, FAM20B, FASTKD4, KRT75, LPIN2, SUPT7L, TRIP13

Column: mmc5.xlsx-h_all_v2022_1_Hs_symbols-Unnamed_1898
Genes (8): ARNT2, CD36, EI24, MFN2, RBM18, SLC39A13, TRIP12, ZNF432

Column: mmc5.xlsx-h_all_v2022_1_Hs_symbols-Unnamed_1899
Genes (7): AIMP1, BCAR1, KIF14, RNF10, ST18, STX8, TAOK2

Column: mmc5.xlsx-h_all_v2022_1_Hs_symbols-Unnamed_1900
Genes (8): BABAM2, CBFA2T2, HELZ, LITAF, MAFB, TIMM50, UBE4A, ZNF646

Column: mmc5.xlsx-h_all_v2022_1_Hs_symbols-Unnamed_1901
Genes (8): CD38, CD40, DTD1, HDAC9, LONP1, PKDCC, THRAP3, XYLB

Column: mmc5.xlsx-h_all_v2022_1_Hs_symbols-Unnamed_1902
Genes (8): CD40LG, CXCL14, FBXO44, MED12, NEURL1, OXSR1, PIWIL1, ZNF536

Column: mmc5.xlsx-h_all_v2022_1_Hs_symbols-Unnamed_1903
Genes (8): AKAP12, BCAR1, DYRK1B, MED13, TADA2B, THRAP3, WDR46, ZSCAN12

Column: mmc5.xlsx-h_all_v2022_1_Hs_symbols-Unnamed_1904
Genes (8): BCLAF1, CD27, CD44, CDC34, CTDP1, GTPBP1, HELB, NR1I3

Column: mmc5.xlsx-h_all_v2022_1_Hs_symbols-Unnamed_1905
Genes (8): CDC42, GCNA, IMP4, NR1D1, NR1H4, PLXNA4, SERTAD2, TRAF4

Column: mmc5.xlsx-h_all_v2022_1_Hs_symbols-Unnamed_1906
Genes (7): ACTR8, CD40, HNRNPLL, IKBKE, MAML1, MYADM, NR1D2

Column: mmc5.xlsx-h_all_v2022_1_Hs_symbols-Unnamed_1907
Genes (7): APOBEC3B, ATP5IF1, MORF4L2, MYLK3, SRSF11, THOC1, TRIM14

Column: mmc5.xlsx-h_all_v2022_1_Hs_symbols-Unnamed_1908
Genes (6): CD40LG, DEDD, DMTF1, FNIP1, RECQL5, ZNF623

Column: mmc5.xlsx-h_all_v2022_1_Hs_symbols-Unnamed_1909
Genes (7): ACVR2A, CD47, CDH1, CNOT8, PPM1F, RECQL4, ZEB2

Column: mmc5.xlsx-h_all_v2022_1_Hs_symbols-Unnamed_1910
Genes (6): BMP15, EFTUD2, RAPGEF2, TP53INP1, TRAF4, ZBTB24

Column: mmc5.xlsx-h_all_v2022_1_Hs_symbols-Unnamed_1911
Genes (6): CD48, CD70, MAP4K4, RIPPLY1, RPL23, ZNF518A

Column: mmc5.xlsx-h_all_v2022_1_Hs_symbols-Unnamed_1912
Genes (6): EIF2AK3, ESPL1, ISG15, MED24, NOLC1, TRMT10A

Column: mmc5.xlsx-h_all_v2022_1_Hs_symbols-Unnamed_1913
Genes (6): ARHGEF6, CDC5L, DLG5, HERPUD1, IKBKE, PPIG

Column: mmc5.xlsx-h_all_v2022_1_Hs_symbols-Unnamed_1914
Genes (6): CD58, CD74, GORAB, LONP1, PICK1, ZBTB39

Column: mmc5.xlsx-h_all_v2022_1_Hs_symbols-Unnamed_1915
Genes (6): HAND2, NOG, SEMA3E, SOCS5, ZBED4, ZRANB2

Column: mmc5.xlsx-h_all_v2022_1_Hs_symbols-Unnamed_1916
Genes (6): CD34, CD59, MSC, SLK, SNRNP40, SUPT7L

Column: mmc5.xlsx-h_all_v2022_1_Hs_symbols-Unnamed_1917
Genes (6): ARNT2, ATG5, CRLF1, DDX23, PHF14, RASSF2

Column: mmc5.xlsx-h_all_v2022_1_Hs_symbols-Unnamed_1918
Genes (6): BCLAF1, CD68, GCNT3, QKI, ROCK2, ZBTB40
